Paper: PMC12004806
Gene lists read by software from the paper's tables and supplementary files (Rummagene). Names were converted to human gene symbols, whatever the organism studied; row order is not kept.

Column: 12885_2025_Article_14133.nxml-Table_1-Primer_human; 12885_2025_Article_14133.nxml-Table_3-Gene; 12885_2025_Article_14133.nxml-Table_6-Targets; 12885_2025_Article_14133.nxml-Table_7-Targets; 12885_2025_Article_14133.nxml-Table_9-Gene
Genes (9): ALDOA PKM LDHB GPI TPI1 ENO3 LDHA PGM1 PGK1

Column: 12885_2025_Article_14133.nxml-Table_4-Gene
Genes (5): GPI ENO3 LDHA ALDOA LDHB

Column: 12885_2025_Article_14133.nxml-Table_5-Gene
Genes (8): LDHB TPI1 LDHA ALDOA PGK1 GPI ENO3 PGM1

Column: 12885_2025_Article_14133.nxml-Table_10-Glycolysis
Genes (5): ALDOA PGM1 LDHA PKM LDHB
